Paper: PMC12866873
Source: Rummagene, which extracts columns of genes from supplementary tables. Genes are given as human symbols even where the study used another organism, and not in the table's order.

Column: ADVS-13-e12020-s001.xlsx-Table_S7-Supplementary_Table_7_List_of_92_biomarkers_measured_with_Olink_Inflammation_panel_in_plasma
Genes (74): ADA ARTN AXIN1 CCL11 CCL13 CCL19 CCL2 CCL20 CCL23 CCL25 CCL28 CCL3 CCL4 CCL7 CCL8 CD244 CD274 CD40 CD5 CD6 CD8A CDCP1 CSF1 CST5 CX3CL1 CXCL1 CXCL10 CXCL11 CXCL5 CXCL6 CXCL9 DNER FGF19 GDNF HGF IFNG IL10 IL10RB IL12B IL13 IL17A IL17C IL18 IL2 IL20RA IL2RB IL4 IL5 IL6 IL7 KITLG LIF LIFR LTA MMP10 NGF NRTN NTF3 OSM S100A12 SIRT2 SLAMF1 STAMBP SULT1A1 TGFA TNF TNFRSF11B TNFRSF9 TNFSF10 TNFSF11 TNFSF12 TNFSF14 TSLP VEGFA

Column: ADVS-13-e12020-s001.xlsx-Table_S8-Supplemental_Table_8_Partial_Spearman_correlation_analysis_between_remaining_Olink_inflammatory_biomarkers_n_75_and_presence_of_synovitis
Genes (60): ADA AXIN1 CCL11 CCL13 CCL19 CCL2 CCL20 CCL23 CCL25 CCL28 CCL3 CCL4 CCL7 CCL8 CD244 CD274 CD40 CD5 CD6 CD8A CDCP1 CSF1 CST5 CX3CL1 CXCL1 CXCL11 CXCL5 CXCL6 CXCL9 DNER FGF19 GDNF HGF IL10 IL10RB IL12B IL17A IL17C IL18 IL6 IL7 KITLG LIFR LTA MMP10 NTF3 OSM SIRT2 SLAMF1 STAMBP SULT1A1 TGFA TNF TNFRSF11B TNFRSF9 TNFSF10 TNFSF11 TNFSF12 TNFSF14 VEGFA

Column: ADVS-13-e12020-s001.xlsx-Table_S12-Unnamed_1
Genes (16): ANXA2 CARHSP1 CD163 CD44 FN1 HNRNPH1 ICAM1 IGFBP2 ITGB1 KRT18 MMP1 MMP3 S100A10 S100A11 VCAM1 VIM
